Paper: PMC12053161
Source: Rummagene, which extracts columns of genes from supplementary tables. Genes are given as human symbols even where the study used another organism, and not in the table's order.

Column: 277_2024_6181_MOESM2_ESM.xlsx-miR-326_mRNAs-Unnamed_4
Genes (124): TUFT1 MMP2 MTA2 STIM1 FSCN1 RHOA CD47 KRAS STAT3 ABCC1 GLI2 ATM PLD1 SLC27A4 BCL3 GLI1 KLF1 SUCNR1 VAV1 OPRD1 ITGB8 CDCA5 TNFSF14 GFAP EFNA3 CSF1 SMO AKT1 LRRC8E SP1 GAB1 PBX3 ELK1 CASP3 SMAD3 ID3 PTBP1 SIRT1 PIK3CG MAPK14 CCND1 LASP1 TRIM25 FOXM1 RUNX2 ERBB2 TFF1 VAMP3 XBP1 CTTN AKT2 BCL2A1 NOTCH2 FGFR1 ERBB4 ZEB1 ICOSLG E2F1 PRDM16 CD276 KLK7 PDCD4 WNT2B PDK1 PRAF2 JAK1 FBXL20 SOX9 DRD2 COL4A1 HMGN5 PAX8 CCN5 MYC MUC1 NOB1 NEDD8 FUT6 WNT7B ADAM17 IRS1 PPIC TGFB1 HNRNPA2B1 TWIST1 WNT5A IGF1R HDAC3 AKT3 ELAVL1 TLR4 CKAP2L MAPK1 CD274 HNRNPA1 CDC42 PHOX2A SOX12 PDK2 CCL5 NFIB MDK ID1 PPFIA1 ERBB3 SLC9A3 E2F2 RICTOR BECN1 RAB21 CEBPA ETS1 IKZF3 BCL2L1 TCF4 SMAD6 ITGA5 EGFR VDR NOTCH1 FGF1 BCL2 PKM ETV4

Column: 277_2024_6181_MOESM3_ESM.docx-0-Gene
Genes (7): ABCB1 GAPDH BCL2 ABCC1 SMO CCND1 ABCA3

Column: 277_2024_6181_MOESM5_ESM.xlsx-STRING_network_-_acute_lymphobl-display_name
Genes (1404): PXN AURKA IL6R CDK19 EPS15 ENTPD1 MYB PDCD1LG2 LIF NFE2 CYP2C19 IGF1R PTH MLLT6 GATA2 ABCC5 TCHP PIK3R1 MMP2 ATF5 CDKN2D NRARP H4C11 KCNF1 CD6 HMGA2 BCL2L14 HLA-G ZBTB16 CDKN1A HOXA9 SETBP1 SLC19A1 WWOX PGR IFNB1 CD59 IGLL5 NOG CDK5 LOC102723407 SIRT4 RBM15 TUBB4A CA9 ATR CRKL GAS7 ICOSLG HNMT MEN1 CD34 PRKCQ CD247 SETD2 STAT2 RAD51 BECN1 LAIR1 CCNE1 RPL5 FAS TNFRSF4 CASP7 U2AF1 POU2AF1 MED12 SRF KLRC1 TNFRSF1A CYP1A1 BCL11B GLS STAT5B EML1 TAF3 GZMB ELANE CLEC4C PIK3CD ENG RPS14 LIN28A EWSR1 ARID1B STAT1 FOXP3 SOX11 ZRSR2 CDC42 NR3C1 PLG IRF1 BTK NRAS PRKCD USP1 FCGRT FGF13 TNFAIP3 ABCC1 EGR1 TAC1 SF3B1 G6PD FAT1 TTC4 CCL19 KDM2B AHCY CD300A BTLA TASP1 ADCY10 KDM5A KLF2 PDGFRB MCL1 DUSP6 FOXO1 ANGPT2 ITGB3 SYK CTCFL CD27 TNFSF4 CAV1 PIK3CG TP53 IFNA2 FYN IDH2 CHL1 CCR9 SELL CCR1 MICB DROSHA RPL11 BCL9 RBX1 HLA-A PRMT5 RASGRP4 FOXO4 RAD21 KLRD1 DLL4 NQO1 TLR8 BCL2L2 BIRC5 AXL DDB1 CD58 BCL2L1 ALDH1A1 CXCR4 MDM2 IRS4 TLR4 STUB1 CD9 EFNA5 IKBKG RUNX1T1 CD4 CFLAR H4C3 MAF CIITA DIABLO NUTM1 DUSP3 CDH17 IGLL1 CHEK1 GADD45A CD38 DAPK1 RICTOR MLLT10 FUT4 PKM KIR2DL1 E2F5 IL2 TRRAP ASNS GPRC5D RAD1 WNT5A SPP1 APH1A HES4 FGFR2 CYP3A4 NRP1 TLR3 NOTCH2 KDM5B JUN XIAP CCNH NCOR2 GFI1 FANCA MYD88 CCN2 LDHA MTUS1 SLC1A5 CD24 CADM1 TBK1 CHUK ITGAL CASD1 RAC1 ABCA2 CCL25 HSPB1 IL13 CDH1 IRF3 ZFP36L2 CSF3 PRPS2 CYP3A5 FN1 CDK7 MMP9 SELP PBX3 BAX CDK4 NME9 CDKN2B EEF1A1 CD72 CTRL CD79A RAF1 PPIG VAV2 MTHFD2 LGR5 STK11 AFF1 PTPN11 TSLP KLK3 AFF2 S1PR1 PIK3C3 SSBP2 SLC1A7 PTS RELA DOT1L SNX2 HPRT1 KIT KEAP1 CTCF DAXX MGMT CTTN AKR1C3 SRRT INPP5D POFUT1 CCNB1 ATM H2AX CANX CX3CR1 ARG1 KAT7 RHOA ATG7 B2M AFDN STIL IFNA1 LYN IL9 E2F2 CEBPA NECTIN2 HSPA5 KLF4 JAG1 TP53BP1 NSD3 APEX1 RBBP8 GSTM1 TLR9 CARTPT PRMT1 XRCC1 MPO RIGI SERPINE1 SPEN TOM1 NLRP3 FCRL5 PBX1 BATF3 CBFA2T2 HGF DDX53 PDLIM7 TIA1 BSG ETV6 VAV1 JUND MAPK14 TIGIT DGCR8 IRF4 LDB1 CRYGC GUSB SERPINC1 FIGNL1 BRDT TNFRSF13C CD200 MSLN SQSTM1 MRTFA BCAR1 TWIST1 CDC20 CCL21 NFKB2 CCDC22 CHD4 SIN3A MDC1 TNFRSF17 DUX4 CD74 EPHA2 IGF2 HLA-B BATF GGH CSF1 GSK3B HNF4A ULBP1 KLRK1 UGT1A1 MYH11 TNFRSF10A FOLR1 TEK LTA CDK8 ITGAX SRSF2 RAP1GDS1 DLL1 CASP8AP2 RNF212B IL2RG DLL3 OAT POLR2A FOLR2 IKZF2 IL7R TNFSF10 ATIC HOXA7 TXNIP EPHA7 EGF MUC1 NFKBIB H3C4 HTRA2 PIM2 BCL2A1 PSMD3 HOXB4 BRD4 MAPK7 IL18 LAG3 ERBB3 POTEF RBBP4 CCL4L1 E2F4 ERCC1 ADA MECOM IL3RA TIGAR SLC7A5 BLNK JUNB AURKC MTOR CYLD SHMT2 CD1B B3GAT1 KAT6A FLT3 LMO3 GSDMB CD82 SNAI1 TLR1 MAGEA4 NKX2-2 USP44 TRADD PTGS2 SLCO1B1 CCL4 SOCS1 CD46 KDM1A GLIS2 DKC1 AMBP NHEJ1 BRD3 TP53INP1 TYROBP KMT2E GLUL CXCL8 CSF2RA MSI2 TYK2 VWF PTPRO PSMB9 ABCC3 TCF3 DAZAP1 EIF4A2 AXIN1 HSPA4 SUZ12 NFKB1 TRAF3 DNTT NR4A1 WIF1 PML ABCB1 XRCC5 MTUS2 PSCA ZPBP2 MAP3K7 H4C8 IL17A CD28 PMAIP1 KAT2A NKX3-1 U2AF1L4 SP1 CEBPB KDR SOS1 CXCR3 ZEB2 CD96 RASSF6 CSNK1A1 GRB10 IL6 BACH2 ATF3 TPBG STAT5A SPI1 ADAM17 ITIH4 GPC3 CDKN3 NFIB NMD3 PLCG2 EIF4E CASP1 ORMDL3 MAPK3 ERVW-1 SUV39H1 ELN NPM1 BIRC7 KIR3DL2 HOXA5 AGO2 HCK FBXW7 CCND2 JAK1 CLEC12A APOBEC3G H1-0 CD209 GAPDH AKT2 ID1 SLC28A3 SLC7A11 PTPN1 PTPN2 PVR CXCL12 AGFG1 BCL2L10 PHB1 CREBBP SLC29A2 CD86 IL2RA VEGFC STAT4 PSMA7 PRPS1 ASPG FCGR3B SAMHD1 E2F3 TERF1 PYGL PLEK IGFBP7 CD3G PTCRA ICOS TNFRSF13B TET3 SUCO IRF2 AATF EPCAM ZNF423 FKBP1A LCP2 SCARB2 NFKBIE EML4 H4C15 HDAC1 DDX41 PRDM14 ACKR2 MCAM PBX2 ABL2 PSIP1 KITLG ASS1 CRBN GATA1 H4C1 NFKBIA CTAG1B PPM1D TCF12 GSDMA PHGDH H4C2 SRSF3 AKT3 ITPA MYC PSEN1 DHFR LAMP1 ITGA4 PTK2 CTBP1 NAALADL1 PPARG WEE1 CXCR1 ARID1A MDM4 REL MAP1LC3B IKZF3 KMT2D FGR LRP6 AUTS2 TLX3 H4C6 CD81 ITGA6 CD3D MYCN CYCS MLST8 RDX EIF2AK3 IL15 PIK3CB H2AC20 PPP1R12C STAT6 PSAT1 CNTN2 ANPEP CCR8 DICER1 ANXA8 CCNT1 IDH1 ITK LGALS4 ERN1 CDK12 CUL1 MEF2D MLLT3 HLX BORCS5 HDAC8 PFKM FPGS PLK1 KLF5 RPS19 HOXB7 TNFRSF8 FZD9 ESR1 PHF23 FCGR2B H4C12 TOP2A THPO PICALM LCK CEACAM5 RHOH HAVCR2 SHH SRSF1 MAGEA1 CCR6 CXCR2 SALL4 CDKN1C TTN TYMS RANBP17 CDC25A BRD2 CASP8 LIG4 HDAC6 IRAK1 KDM6B ASH2L DTX1 NKX2-1 BTRC CD160 ETS1 RPS6KA1 DNMT3B CSF3R SCARB1 CD2 KAT2B EZH1 TYR CD1A IGF2BP1 SEPTIN6 UBASH3B PTEN DDX3X CRH GAB2 NOTCH1 IL1B PHF6 SPHK2 CCND3 HK2 CD3E PTPN6 CD44 SOX4 MSX1 NEDD8 CD276 BRAF CBL PSMB11 CD79B ROR1 SIRPA RING1 CBR3 CD83 NUP98 AOC3 HEXIM1 IL4R PIWIL4 LGALS3 SOX9 CTLA4 HPGDS NCR3LG1 FCGR2A RPL22 UBE2N ZNF618 CRP SIRT7 MUC16 E2F7 TLR7 BIRC2 TSC2 JAK2 STMN1 EZR GRB2 NCOR1 ZCCHC7 GZMM AKT1 TNFSF13B YY1 NSD1 CD226 SATB1 CRLF2 CD1D ABCG2 SNAI2 CENPV POU5F1 GPT RARA RBBP5 CDKN1B F2 UBE2S IGFBP3 FIP1L1 TAB2 ID3 VAV3 TMPRSS2 MX1 SIGLEC12 HMGN1 SIRT3 IRAK4 TNFSF11 GAS6 CXCL2 DPP4 CCNA2 TNFRSF18 RBPJ FOSL1 ITGAE BTG2 PLCG1 TFPT YAP1 TCL1A CD274 FOLH1 DDIT4 HRK LDB2 ARG2 RB1 PI3 JAK3 GYPA MAP2K1 SDHC SHC1 BCL6 CCL20 CCL17 CD22 PTPRC MYBL2 HHEX EHMT1 TNFRSF10B ERBB4 MSH6 DUSP22 SPHK1 KLRB1 NGF SMARCA4 CCR2 GATA3 APAF1 MMUT HNRNPK ARNT LMO2 SKP2 LGALS9 MCF2 AICDA IL3 USP7 EVPL TERT MAGEA3 ZMYM2 SELE YES1 NELFCD HNRNPUL1 AFF3 ZNF362 ABL1 DDC ERBB2 SETD1A CXCL10 ALB PTK7 RPTOR RAG2 MLLT1 CEBPE SGK1 NCAM1 NFE2L2 EIF4A1 CDH5 FLT3LG H4C16 EHMT2 TOP1 MPL TAX1BP1 FUT8 IL1A ZNF384 ABI1 H4C13 CNOT6 FUS CASP9 NCR2 SPIB ANXA5 CALR AFP MEF2C NOL4L PROM1 CHEK2 ITGA5 BCL2 EIF2AK4 PRDM9 RPS6KA3 SFRP1 C14orf119 CCRL2 DDIT3 PAX5 RCOR1 TLX1 H4C5 FRK SRC MTRR HOXA11 SERPINH1 ITGB1 MSN FOXP1 PMEL SMARCB1 SETDB1 MAP2K7 MAP3K5 GOLGA4 ITGA2B NFATC1 PRAME RPS15 H4C9 IL7 ACTG1 POGLUT1 TOP2B MAML2 RPS6KA2 PIWIL1 CDKN2A H3C6 RAG1 ZMIZ1 AFF4 BLK CDKN2C NGFR PRKDC HSPA8 XRCC6 ACIN1 MXD3 CSF1R ANXA2 ACTB TLR2 MLF1 CD40LG EP300 FGFR3 RPS6KB1 CEP72 DNMT3A XPO1 MATK SMC3 XPO5 HDAC2 CCNE2 CD68 COLEC10 RAC2 TIMP1 DCK RASGRP1 TXN MS4A1 PDGFRA MTHFD1 HCST RIPK1 ITGAM PRDM2 GLI2 SMYD2 CCR5 LATS2 JAG2 KMT2B CSPG4 EIF4G1 RELB CD40 MYOD1 VCAM1 MALT1 SMC1A SDHB MTCP1 CD36 CD1E ZEB1 DYRK1A RET CD69 BRCA1 WNT1 ALK HES5 ARID2 WNT5B NCOA2 ID4 SLAMF7 HDAC11 WDR5 ASXL1 KIR3DL1 NT5C2 TNF EIF2S1 SLAMF6 NTRK3 HOXA10 TPMT SMAD4 TNFRSF14 EIF4EBP1 STAG2 NSD2 EOMES CDK2 MET GLS2 IL1R1 HDAC9 IKZF1 KMT2A DUSP5 XRCC4 SLC7A8 ILK CD52 MVP CEP70 TOX SMAD2 MERTK NCR3 MLLT11 SOCS3 CDA CD1C KIR2DL3 HEYL CDK9 RPS6 NKX2-3 ALCAM SIRT5 FASLG HLA-DRB1 CISH CBFA2T3 CYP19A1 FLT1 DKK3 DNMT1 PRDM1 MLH1 SMARCA2 SLC29A1 TCF4 NUDT15 VCL ABCA3 FGFR1 CD5 KMT2C CCL2 PAX3 PARP1 IGFBP2 IL11 MEIS1 XBP1 GSTP1 SET IL4 OLIG2 CCND1 USP2 MAPK1 BCR CD63 CD8A CSK H4C14 BAALC IDO1 ROS1 LIN28B TCL1B FOXO6 SDC1 HDAC7 SH3GL1 MSH2 KLRG1 TAL1 TBX21 BBC3 HLF SMAD3 RTL10 CDK1 HDAC4 KAT5 CSNK2A2 ZNF521 PIP4K2A TGFB1 SKP1 ETV1 SPN RHD ELL ICAM1 H2AC18 EPO CUX1 CD33 CD80 CCR7 HMGB1 IFNG NKX6-3 AEBP2 ULBP3 LMO1 NT5E LRRC3C VPREB1 DHODH H4C4 AKT1S1 EGFR ATF7IP EZH2 PREB CDK6 NF1 CEACAM6 UCHL1 CCR4 PBRM1 CNOT1 MTAP ATRX NUP214 USP9X KRAS H3-3B CXCL11 BCL11A PIK3CA ABCC2 CST8 TFRC IRS1 VDAC1 CYP2D6 BIRC3 ABCC4 APP PRPS1L1 FANCD2 ATL2 DUSP1 CD48 H2BC21 SLX4IP EED PACSIN2 CD7 LOX PNP TRAF6 CREB1 KDM4C TSPAN7 BGLAP SLC3A2 FHIT DDR1 MAFB HEY2 JARID2 CTNNB1 CD244 INS UGT1A6 ULBP2 CD37 TYRO3 NES NFATC2 BIK CDK13 DEPTOR FOXA1 BRD9 TRIB2 PRKCB TBP CXCL1 MTHFR CD47 CR2 PECAM1 IL10 RASSF1 BCL10 CASP3 RHEB SIGLEC7 CRK GNLY MYCBP2 CXCL13 IGF1 EEF2 TET2 NUMB PRKCA IL2RB WT1 SIRT6 CTSB FOXO3 SLAMF1 TRAF1 THBD CHIA ELAVL1 TBL1XR1 TAL2 HOXD13 HLA-DQA1 NKX2-5 FKBP5 TGFBR2 AXIN2 PRDM16 TGFBR1 RUNX1 IRF8 KDM5C KIR2DL4 H3-7 PRAM1 FADD SIRT1 MCM7 PCSK7 IL5 CD55 CNOT3 HBZ BMP4 H3C3 E2F6 KIR3DL3 ETS2 ZAP70 MYCL E2F1 STAT3 BAK1 THY1 ID2 CD163 CASP2 MN1 NCR1 FGF2 VEGFA H3-3A GZMA DEK PSMB5 FOSL2 GLI1 GFI1B FURIN P2RY8 DPYD CD19 ARID5B BST2 LEF1 HLA-DPB1 SH2B3 LYL1 ASCL1 PTCH1 TCF7 ADAM10 EBF1 HRAS NUCLEOLIN LEP FER CD93 HSP90AA1 PEG10 RNF2 MAP3K1 F3 KLRC2 UGT1A8 TSC22D3 CXCR5 CCL5 MAML1 MTR CCL3 EGR2 SAA1 GART SOCS2 EPOR CCL22 TET1 LTBR TNFSF9 FCGR1A PDCD4 IKBKB SBDS TBL1X RUNX2 FCGR3A DKK1 SHMT1 ZFP36L1 ANGPT1 DNM2 TIAM1 NOTCH4 WNT16 NANOG CD70 TP63 TNFRSF9 UHRF1 PDCD1 HNRNPA1 ANKRD26 AURKB CYP2C9 CD8B PMS2 ITGB2 BANF1 LHPP CDH24 CDC25C PTPRJ HOXA4 HIF1A RHOB AR CSF2 HES1 KMT5A RUNX3 ATF4 BRCA2 RPL10 H3C12 MAPK8 PDLIM2 CTAG1A WAS KDM4A CDH2 PTK2B BCL2L11 SLC2A1 THBS1 NOTCH3 HLA-E MME HEY1 CCNC PTHLH NCSTN LILRB1 NBN EIF3A MEF2B CARD11 SOX2 CAMKMT BMF NTRK1 IRF7 HLA-DQB1 HLA-C PIK3R2 SMAD7 FOS MITF CXCL9 WNT3A RNF20 BMI1 HMOX1 RCSD1 SIRT2 FOXM1 PRF1 HSPB3 ATG5 KDM6A

Column: 277_2024_6181_MOESM5_ESM.xlsx-Degree-TP53
Genes (140): H2BC21 IL10 IL7R ICAM1 IL17A ESR1 CD34 KDR CREB1 FCGR3A CD4 SOX2 CD8A MAPK14 ACTB PIK3CA GAPDH GRB2 ITGAX TLR4 CD274 HSP90AA1 STAT1 LCK STAT5B PPARG CDK1 CXCL8 SRC VEGFA CXCL12 GATA3 FGF2 SMARCA4 FOXO1 IL7 JUN BCL2L1 SELL MAPK3 ITGAM CREBBP TRAF6 HRAS ITGB1 MMP9 SMAD4 IL6 DNMT1 RHOA RELA H3-7 EGFR MTOR IL2 TNF BRCA1 CTNNB1 IFNG NOTCH1 MYD88 PECAM1 KRAS AR JAK2 ANXA5 SMAD3 HDAC1 ABL1 ATM MAPK8 EGF SYK GZMB ERBB2 FOS NRAS PTPN11 IRF4 CD86 CD28 IL1B CDH1 CD40LG CDKN2A CCND1 CD40 HSPA4 SMAD2 CDK2 CCL5 NCAM1 CTLA4 CXCR4 CD80 NANOG IL4 FLT3 NFKBIA FCGR3B INS IL18 PIK3R1 ALB CASP8 MDM2 CD69 CCL2 FN1 EP300 CDK4 HDAC2 STAT3 HIF1A CSF2 MYC IGF1 CDKN1A BCL6 IL13 CCR7 STAT5A SIRT1 H2AX SPI1 CD44 CD19 AKT1 PTEN EZH2 POU5F1 IFNA1 FOXO3 KIT IL15 MAPK1 TLR2 CASP3 PTPRC FOXP3

Column: 277_2024_6181_MOESM5_ESM.xlsx-ClosenessCentrality-display_name
Genes (141): ALB TRAF6 IL1B EGF FOXO3 CTLA4 PPARG KDR HSP90AA1 ITGB1 SPI1 EGFR EP300 GATA3 IL4 PTPN11 CREB1 CD19 CDC42 BCL2L1 HSPA4 MYD88 CDK2 GZMB STAT3 HIF1A VEGFA FGF2 TNF RELA LCK RHOA IL13 ABL1 CDKN2A JAK2 CTNNB1 CCL2 BRCA1 HDAC1 CXCL12 STAT5A CDK4 SRC ERBB2 CD80 FLT3 NRAS AKT1 CD44 CSF2 CXCR4 CEBPA SIRT1 SOX2 CSF1R FOXO1 CREBBP CD28 MAPK3 NCAM1 RUNX2 GSK3B CEBPB NFKBIA H3-7 STAT5B ESR1 PTPRC EZH2 PIK3CA CASP8 PIK3R1 MAPK1 H2AC20 GRB2 CASP3 H2BC21 H2AX SMAD3 NOTCH1 KRAS MAPK14 ACTB FN1 IL6 SELL ICAM1 SMARCA4 CD40 POU5F1 MAPK8 HDAC2 FOS AR PTEN CXCL8 HRAS BCL6 SMAD4 IRF4 CD8A DNMT1 KIT CD34 GAPDH MMP9 STAT1 IL2 PARP1 TP53 TLR2 MYC MDM2 FOXP3 PECAM1 CD86 ANXA5 CD40LG NANOG SYK JUN CD4 ITGAM CDH1 IFNG PTGS2 ATM TLR4 ITGAX IGF1 NPM1 CDKN1A INS CCL5 CD274 IL17A MTOR SMAD2 IL10 CCND1

Column: 277_2024_6181_MOESM5_ESM.xlsx-BetweennessCentrality-display_name
Genes (141): HSP90AA1 KAT5 ABCB1 FOS CASP8 CD8A IKZF1 CREBBP PAX5 KMT2A ETV6 SLC2A1 ALB FGF2 LCK CD40 SOX2 IKZF3 NRAS SRC JAK2 EP300 HNF4A CD19 GATA3 IL2 VEGFA SMAD4 CREB1 CEBPB CXCL8 CDKN2A KDM1A IL6 HPGDS DNMT3A CDH1 HDAC1 TNF ABCG2 NOTCH1 NANOG BRCA1 CD274 STAT1 SMAD3 ATM MYC CD44 IGF1 ERBB2 TRAF6 CD86 INS H2AX AR JUN GATA2 FCGR3A CEBPA FLT3 KIT RELA EGF NCAM1 POU5F1 CSF2 RHOA CTNNB1 NPM1 CDC42 CTCF TYMS DNMT1 MAPK3 IRF4 FN1 ANXA5 ABL1 FOXP3 MDM2 LOC102723407 FOXO1 ITGAM TBX21 TERT CDK2 EGFR STAT3 H2BC21 MAPK14 CD34 TCF3 HDAC2 ITGB1 HSPA4 CXCR4 CASP3 PIK3CA CTLA4 AKT1 CDK1 STAT5B TP53 GRB2 ACTB IL4 CCND1 GATA1 SIRT1 GAPDH IL10 TLR4 WT1 GZMB PTPRC EZH2 CALR IFNG SPI1 IL1B RBPJ BCL2L1 H3-7 SYK HRAS SMARCA4 PTEN NFKBIA BCL6 HPRT1 STAT5A CD4 KRAS PTPN11 PPARG MTOR ESR1 HSPA8 HIF1A ICAM1

Column: 277_2024_6181_MOESM5_ESM.xlsx-ClusteringCoefficient-display_name
Genes (139): VEGFC ACKR2 NFKBIB CCL22 IRS4 CYP2C19 KLF5 TIGAR HRK IL4R POGLUT1 ZRSR2 CCR1 SMYD2 NHEJ1 SCARB1 TNFSF9 NME9 CCL4L1 CARTPT RASGRP1 CCR4 TLR1 CTRL TNFRSF18 CYP2D6 CCL20 BCL2L2 RTL10 BBC3 E2F7 IGFBP2 CD200 KIR2DL4 E2F5 DDX53 TSLP CRH AKT1S1 SLX4IP BCL2L10 CCR6 DKK3 CRYGC CDKN2D CST8 KLRB1 CD6 CD1B WIF1 PI3 H3C3 BIK MCF2 CCL17 BAALC TET3 IL9 BMF NCR3LG1 MICB ICOS RPS6KA2 FZD9 H3C4 CXCR2 PTHLH KDM5B TAC1 CD1E MTCP1 NFKBIE RAD1 LOX NRARP FRK CXCR1 CCL25 RASGRP4 IGFBP3 PFKM TIGIT KIR3DL3 BAK1 SOCS2 HNMT ELN CAMKMT ULBP3 CLEC4C IRAK4 H3C6 SAA1 CXCL2 KAT7 ICOSLG BRD3 CCL21 CXCL11 ANGPT1 CD83 LGR5 BCL2L14 IDO1 CCR9 NELFCD TNFSF4 IL11 ULBP1 CCL19 F3 TPBG FER LRRC3C CD160 CD1A CDH24 BIRC7 MMUT HEYL SERPINC1 ULBP2 KDM4C CD70 SLC7A8 HDAC11 KIR2DL1 IGFBP7 KIR2DL3 U2AF1L4 IL1R1 RANBP17 CDKN2C NAALADL1 CXCL13 TOX KDM4A TLR8 AEBP2

Column: 277_2024_6181_MOESM5_ESM.xlsx-shared_among_centralities-SYK
Genes (108): BCL2L1 SMAD3 VEGFA CD8A FLT3 CASP8 CD19 STAT5A GRB2 TP53 CTLA4 ITGAM BRCA1 CD86 HSPA4 NFKBIA HSP90AA1 SRC PTEN GATA3 PPARG MDM2 FOXO1 NRAS CD4 RHOA MYC LCK ATM CREBBP ESR1 SOX2 IL4 PTPN11 SMARCA4 FN1 CD34 ERBB2 CDKN2A ANXA5 CCND1 STAT1 BCL6 CXCR4 CTNNB1 NANOG ALB SMAD4 KIT SPI1 CSF2 GAPDH HDAC2 GZMB MAPK3 EGF ITGB1 CREB1 IL10 INS CXCL8 H3-7 ICAM1 STAT3 STAT5B IFNG MTOR AKT1 FOS DNMT1 SIRT1 PIK3CA MAPK14 CD40 HIF1A CD44 NOTCH1 CASP3 PTPRC EZH2 NCAM1 IL6 TRAF6 POU5F1 TLR4 IGF1 H2BC21 FOXP3 RELA EP300 EGFR IRF4 TNF CDK2 JUN JAK2 HDAC1 CD274 H2AX KRAS CDH1 HRAS AR FGF2 ABL1 IL2 IL1B ACTB

Column: 277_2024_6181_MOESM6_ESM.xlsx-Results_for_Analysis0_default_n-Input_Gene_ID
Genes (108): ACTB SMAD3 MYC CD44 BCL6 CASP3 HRAS DNMT1 MTOR CREBBP STAT5B CD86 H2BC21 KIT SPI1 HSPA4 IL4 NOTCH1 IL2 IRF4 CD34 CD40 CREB1 EGFR IL6 NANOG HSP90AA1 CD4 AR JAK2 FLT3 PTEN CSF2 ALB BRCA1 ATM CD274 TLR4 MAPK3 ICAM1 ERBB2 BCL2L1 H2AX CTNNB1 EGF LCK VEGFA CXCL8 EP300 MDM2 STAT1 CTLA4 TNF KRAS SMAD4 FGF2 IL10 CASP8 PPARG RHOA GZMB SOX2 ABL1 IGF1 CXCR4 ESR1 SRC TP53 TRAF6 CD19 PIK3CA JUN CCND1 STAT5A RELA IFNG POU5F1 IL1B SMARCA4 HDAC2 GATA3 PTPN11 FOXO1 AKT1 STAT3 NRAS CDK2 CD8A CDKN2A CDH1 GRB2 HIF1A ITGB1 SIRT1 PTPRC FN1 INS EZH2 FOXP3 MAPK14 ITGAM NFKBIA GAPDH NCAM1 FOS HDAC1 SYK ANXA5

Column: 277_2024_6181_MOESM7_ESM.xlsx-Sheet1-display_name
Genes (277): TTF2 CEBPA MAPK14 CDK1 AKT2 LASP1 IFNAR2 WNT5A NOB1 CD47 SOX2 WT1 PDK1 TFAP2A FOXP1 HNRNPA1 FOSL1 ETV1 IGF1R CCL5 TNFSF14 SLC27A4 CTTN STAT1 GATA1 EGR1 PRKD1 CDK2 TWIST1 CKAP2L FOXO1 MAP3K10 FGF1 GLI2 AFF1 CEBPB COL4A1 FBXL20 BACH1 RPS6KB1 BCL6 ESR2 PBX3 PTBP1 BCL2 CDK7 PHOX2A GATA3 ID3 SOX9 GNB1 SMAD6 PKM E2F4 AURKA BCL2L1 CLOCK IKBKE MAPK9 CHEK1 RPS6KA2 TLR4 HNF4A RBPJ CDK8 SMO SP1 SMAD2 TUFT1 TGFBR1 NR3C1 GATA6 CDX2 NFYB MTOR MAF NEDD8 CDK5 PRKACA TP63 RSKR MYCN PPIC PRKCD PPARA CAMK2D CCND1 MAPK10 MELK DYRK3 RPS6KA5 CDCA5 ATF3 KRAS FER TBL1X KLF1 GSK3B SMC4 IKZF3 IRS1 PRKACG RBPJL SGK2 PRKDC CDK6 TAL1 ARNT FZD4 PHF8 RPS6KA6 SLC9A3 LRRC8E ELF5 FOXP2 PAX8 E2F2 NOTCH1 ZEB1 WNT2B ERBB3 KLF4 ELAVL1 HDAC3 CHUK PRKCA DRD2 CTNNB1 BMI1 ADAM17 ATM EP300 MLLT1 CAMK4 DACH1 RAF1 PPFIA1 MYC PIK3CG CDK4 VAMP3 STIM1 TFAP2C CSNK1A1 PIM2 OPRD1 AKT1 STIL PDK2 NCOR1 GAB1 CTCF EFNA3 FOXM1 HIPK2 NFKB1 IKBKB RHOA MAPK11 EGFR SOX12 KLF5 MUC1 AR CSNK1G1 TRIM28 RELA RUNX2 MAPK8 PAK2 BCOR MMP2 PRAF2 CREB1 ITGA5 FSCN1 PAK1 GATA2 ABCC1 XRN2 PRDM16 CD276 MTA2 FOXA1 BMPR1B LMNB2 CAMK2B RAB21 ERBB4 TCF4 TCF3 ELK1 E2F1 KIT RPS6KA3 FUT6 TSSK4 CSNK2A1 TGFB1 BRD4 JAK1 FUS MAPK4 ITGB8 SMAD3 ETV4 DDX5 FOXA2 ISG20 FGFR4 CHEK2 GSK3A DNAJC2 FGFR1 CD274 WDR5 UBTF NFYA RUNX1 SRC KDM2B MAPK1 MAPK15 RPS6KA4 GLI1 MYB PDCD4 ACVR1B NFIB ERBB2 ETS1 TP53 MAPK3 MAPKAPK2 RPS6KA1 SMAD4 AHR ICOSLG SGK3 CAMK2A SIRT1 POU2F1 TBX2 CSNK2A2 ZMYND8 ID1 JUN MITF NFE2L2 KLF6 NLK AKT3 WNT7B GATA4 CAMK2G PADI2 HNRNPA2B1 NR1H2 JUND BECN1 NOTCH2 ESR1 CSF1 ABL1 TFF1 ELF3 ZNF217 PRKACB HMGN5 TCF21 EOMES FLI1 MARK3 PIM1 TNK2 SUCNR1 PPARD

Column: 277_2024_6181_MOESM8_ESM.xlsx-venn_result1695200434710598290-elements
Genes (153): FOXP1 E2F1 CDK4 TAL1 NR3C1 ARNT MTOR PIM2 AURKA RPS6KA2 CDK6 ID1 NFE2L2 CDK2 JUND STAT1 HNRNPA1 FOXM1 PDCD4 BCL2 GATA3 ERBB2 GLI2 CCND1 NOTCH2 NCOR1 KIT WNT5A CSNK2A2 BRD4 SP1 SRC PKM CSNK1A1 PRKCA MAPK8 IRS1 CDK1 HNF4A CD274 EOMES MYCN TBL1X PBX3 CDK7 CD47 TGFB1 MYC IKZF3 PRKDC MAPK14 SMAD2 STIL SMO MAF ETS1 CCL5 KDM2B FGFR1 FER CREB1 ERBB4 CTNNB1 TCF4 BMI1 NFIB MAPK3 NFKB1 MYB IGF1R PRDM16 FOSL1 MAPK1 CHEK1 CHEK2 IKBKB SIRT1 CEBPB ETV1 ABL1 TLR4 GATA1 PRKCD RUNX2 EGFR E2F2 NOTCH1 CTTN FUS KLF5 PIK3CG ADAM17 FOXO1 BCL2L1 JUN SOX2 ABCC1 EP300 RELA AKT2 SOX9 SMAD3 CSF1 RPS6KA3 WDR5 KRAS ITGA5 TWIST1 GSK3B ID3 AR NEDD8 WT1 CHUK ELAVL1 BECN1 CD276 RAF1 JAK1 ATF3 AFF1 GATA2 CDK5 E2F4 RPS6KA1 SMAD4 BCL6 TCF3 ERBB3 MLLT1 MMP2 KLF4 MITF FOXA1 TP63 ESR1 GLI1 TP53 RUNX1 CEBPA TGFBR1 ICOSLG RHOA RPS6KB1 MUC1 AKT1 ATM ZEB1 CDK8 EGR1 RBPJ AKT3 CTCF

Column: 277_2024_6181_MOESM8_ESM.xlsx-venn_result1695200434710598290-elements_1
Genes (1254): FGFR3 DHODH WEE1 ANGPT2 WNT16 DEPTOR MALT1 IKBKG RBX1 FCGR2B LIF SIRT6 ITPA SMARCB1 KIR3DL2 CD34 CD68 HRK CD83 LCK KDM6B BGLAP CSK NFKB2 ADA TERF1 TERT ID4 TIMP1 DLL4 PDLIM2 MLLT11 DNMT1 TXN SHMT1 FLT3 CCL19 PGR FHIT TOP2B H2AC20 SLC3A2 PI3 CD40 GART PCSK7 ABCG2 FASLG HBZ HCST HSPB3 GSDMA CD244 ATG7 PSMB9 SET PLG ATIC CTAG1B SHC1 TNFRSF13C SIGLEC12 CD4 RAP1GDS1 CD33 HDAC6 TMPRSS2 CXCL9 SAMHD1 CA9 MLLT3 NCR2 CDK19 MTUS1 KDM4C PRKCQ BRD9 CEBPE MAP2K7 SMC3 ZBTB16 CSPG4 HDAC2 APH1A CHL1 POFUT1 CD1A MCM7 RIPK1 STAT6 DDX3X CNOT6 TEK FGF2 TBK1 EZR OLIG2 CXCR1 TSC2 MTHFD2 INS EZH1 HOXB7 XRCC5 MSH6 ABCB1 SELL PPIG HPGDS SUZ12 HLA-DPB1 NSD3 NUCLEOLIN ROR1 JARID2 CCNH YAP1 FIP1L1 PRDM14 PTCH1 MX1 BTRC PICALM ABCC2 GAB2 SLC19A1 RPS14 ARID1B IFNB1 BORCS5 RBBP4 BCL2L2 HOXA11 CD22 PRPS1L1 KMT2D CDK13 E2F3 CD48 SMARCA2 PRMT5 VEGFC CR2 TOX ERCC1 BIRC5 PDCD1 MCL1 TIA1 SRF CCR1 MMP9 H4C1 DDC TNFSF4 KIR3DL3 CDH2 EGR2 HES1 DPP4 CD6 GAS7 ELL ALDH1A1 DIABLO CXCR4 H4C13 CD8B H4C5 SLC29A2 NF1 SPIB SLC29A1 H3C6 MSX1 TRADD F2 EFNA5 DNMT3B SH2B3 CSF3R CDC20 SERPINH1 PIK3CD PRDM2 CCL20 VPREB1 GFI1B GRB2 ID2 PTK2 H4C15 CCL21 MTHFR CCL4L1 EED ASH2L SAA1 CBFA2T2 CDKN1A ATF4 DDR1 H4C6 CD70 LTA CD38 HOXB4 LOC102723407 SMARCA4 CAMKMT ZNF362 DUSP1 H3-7 FOXP3 RPL5 BACH2 IL3 DOT1L CXCL8 CDKN2A NT5E ANKRD26 CD9 EIF4E SNX2 CCR8 EHMT2 CREBBP HMGN1 AUTS2 CASP9 PDLIM7 STK11 PTEN MAP2K1 TYRO3 SOX4 ABI1 SOS1 ABCC4 CD1D S1PR1 CD209 KMT2E SERPINC1 CCNE1 H4C11 DAZAP1 NUDT15 GZMA IRF2 GLS ZFP36L1 KAT6A CSF3 CYLD DAPK1 DEK TYK2 CD93 MSN MGMT EHMT1 PAX3 LRRC3C ETV6 CCL22 PSIP1 MAML2 IL11 FZD9 IGF1 SOX11 IL6 NRP1 MAP3K1 HLF MAP1LC3B ULBP2 CRH RNF20 MAGEA3 RUNX1T1 SRRT CCDC22 GSDMB LHPP MPL CD1B BIK SMAD7 CBL CLEC12A CCL4 UBE2N MPO TNFRSF1A CRYGC TET1 TLR1 ATL2 DICER1 CRLF2 HEXIM1 TYROBP RELB DDIT4 DKK3 TOP1 TFRC SCARB1 H4C12 POU5F1 IGFBP2 H2AX SLAMF1 LDB1 EEF2 IRF1 VAV1 EVPL CTLA4 PIWIL1 PFKM HES4 AHCY MERTK PSEN1 TRIB2 HOXA10 IKZF2 NUTM1 MLF1 MEF2D PRAM1 GPRC5D RUNX3 CRBN MTCP1 FCGR1A GUSB EPOR NME9 CASP7 MTAP EGF NKX2-5 SLC2A1 IL18 ERN1 THBS1 GOLGA4 CD247 LDB2 RPTOR ZEB2 VDAC1 BRCA2 BCL2L11 CENPV CD5 CDC25C SIRPA CD1C CD79A AEBP2 KLF2 GSTP1 TNFRSF14 IGF2 PBRM1 GPC3 RDX TUBB4A RHEB HPRT1 CEP72 ATR GLIS2 CRP HLA-G FGR JAK3 SATB1 PPM1D PEG10 TET2 H1-0 PHF6 EML1 BCL2L14 CCL3 CXCL2 FCGR3B CNOT1 FCGR3A CASP3 H3C4 LMO3 CXCR3 CD37 CASP8AP2 RING1 CD69 TNF CCN2 NRAS RPS19 HIF1A ARID5B GZMB CDH24 ARID2 USP7 NTRK1 JAG1 CDKN2B LEP FGFR2 PIK3R1 FOLR1 FRK SKP1 ASS1 SETD1A SMYD2 TOP2A FANCA ARG2 HDAC7 SQSTM1 ITGA4 SMC1A LAMP1 GAS6 UGT1A6 KDM5C POTEF IFNA1 CDKN2D KAT2B SLCO1B1 GYPA IL10 IRF4 SELE ATRX KDM5B PMS2 RCSD1 RASGRP4 AFDN ELANE TNFAIP3 SETDB1 SETD2 BAK1 SLC7A8 CD52 CCR7 NFATC1 TLR8 KITLG AGO2 WNT5B IL2RA SLX4IP IRF8 MECOM CCNT1 CD163 RHOB CCNE2 PTCRA ABL2 NSD1 UBASH3B BRD2 PTPN6 CHD4 PIK3C3 ZMIZ1 POLR2A POU2AF1 BTLA ITGB2 SF3B1 CCL17 NGFR DDIT3 SGK1 RICTOR PREB STMN1 TIAM1 MYOD1 RIGI LEF1 PTPN1 WWOX STAT5A PTK7 HMGB1 G6PD HDAC8 SLC1A7 PSCA ITGAE FAS CEACAM5 CXCL10 PRPS2 CCL2 PRF1 NCR1 HHEX CD86 CSF2 GGH XRCC1 XRCC6 ITGA6 PML PLCG2 FUT4 DDB1 KLRC2 TIGAR TPBG DNTT CX3CR1 NCSTN BRAF HRAS MVP IL1B EIF4A1 NOL4L MTR USP9X ABCA3 E2F7 ACIN1 EIF3A AKR1C3 THY1 NOTCH4 CDH17 SOCS1 VAV3 FOSL2 CD40LG TP53BP1 IL4 IFNG NKX6-3 NTRK3 ACTB SIRT5 SDHC RB1 AFF2 IL2RB HDAC4 PIK3CA RAD21 GRB10 BCL11B NR4A1 RBBP5 LDHA ICAM1 BCL11A ANGPT1 PMEL TRRAP HGF IRF7 HSPB1 H4C4 PTS TNFRSF9 KIR2DL1 RBM15 FAT1 SALL4 MATK ZPBP2 CD63 HLA-C FOLR2 PIWIL4 TTC4 AMBP MSH2 KCNF1 PIP4K2A FOXO6 VWF RPS6 NOG KDM4A CDA NUMB SOCS3 CD226 SLAMF7 CD44 BAX YY1 PSAT1 PARP1 IL5 TRAF3 STAG2 TAB2 TSC22D3 TCF12 SIRT3 CARD11 CD19 EBF1 NES PIK3CB HOXA4 BIRC2 CD7 DUSP22 PXN SUV39H1 FGF13 HSP90AA1 NPM1 CXCL12 PSMB11 CCRL2 NAALADL1 BSG RAD1 CD8A MEF2B IL17A DUSP6 NRARP RNF2 IDO1 CDKN3 EPCAM CD2 SBDS TLR7 MEN1 LGALS3 TASP1 PLEK HEY2 XBP1 PHB1 TNFRSF13B MEIS1 AICDA SIGLEC7 NGF LTBR PTPRO MLH1 TPMT H3-3A BATF IL3RA TNFSF11 CFLAR NSD2 TNFSF10 TLX1 SHH TBP AXL RPL22 DKK1 EIF2AK3 SERPINE1 TNFRSF8 ABCA2 SLC7A5 ABCC5 JAG2 CCNA2 JUNB CYP3A4 INPP5D CD3D AATF CEP70 SETBP1 PTHLH MAP3K5 MAGEA4 PVR BCL9 EIF2S1 FURIN UHRF1 TNFRSF18 PTGS2 VCL EIF4G1 FLT3LG TNFRSF10A CCNC CHIA EWSR1 TCF7 ITK CTRL ANXA8 KMT5A FKBP1A ASPG GLUL FBXW7 HNRNPK HDAC9 GADD45A KEAP1 IL1R1 EPS15 NFATC2 NECTIN2 MMUT DROSHA HOXA7 MXD3 IL6R BRCA1 STUB1 DCK CD28 LIN28A CANX KLRG1 NFE2 JAK2 STAT4 IDH1 CUL1 CRKL HLA-DQA1 CALR MAPK7 F3 CSF1R RAG1 MDM2 IL1A RCOR1 RAC1 TXNIP SLC1A5 KMT2B ZCCHC7 RASSF1 CDKN1B ENG PPP1R12C HSPA5 MN1 VAV2 CD55 AGFG1 DNM2 SPP1 TSPAN7 CEACAM6 ZFP36L2 ASCL1 PBX2 TGFBR2 IL13 FLT1 LYL1 TRAF6 GLS2 PRKCB ZNF423 FCRL5 ILK SDHB UBE2S E2F6 BCL2A1 ITGB3 RPL11 FANCD2 LAG3 RASGRP1 HES5 CD79B AURKC SIRT7 LGR5 CD82 MYD88 IL7 ANXA2 EML4 RPS15 WNT3A NCOR2 ZAP70 ACKR2 GPT SPHK1 XRCC4 H3C12 MDC1 AFF4 TOM1 NCAM1 HMGA2 FUT8 VCAM1 CRK DKC1 HLA-DRB1 NHEJ1 PRDM1 CSF2RA SLC28A3 EZH2 IRAK4 SSBP2 DPYD MSLN LYN MLLT10 HSPA8 PRAME ITIH4 COLEC10 CD27 MET DYRK1A NCR3LG1 PTH LMO2 TLR3 PRDM9 CD80 ULBP1 ANXA5 NELFCD HNMT SRSF2 C14orf119 DDX53 H3C3 ETS2 PDGFRB BIRC3 PIK3R2 CYCS CD58 CD96 TCL1A NOTCH3 ASNS ITGA2B HOXD13 GFI1 RET DNMT3A EPO POGLUT1 CCR6 PRPS1 NKX2-2 FYN IGF2BP1 ANPEP CLEC4C USP2 LMO1 BCL2L10 CDK12 LRP6 MME FOLH1 SMO RBBP8 DHFR CTSB PTPN11 PLK1 NKX2-3 BTG2 SNAI2 PSMD3 SDC1 CXCL11 CYP1A1 BTK PTPN2 BAALC KIR3DL1 ROS1 MTUS2 BBC3 AFP XIAP SUCO ATF7IP HLA-A PROM1 GSTM1 CCR2 PHF23 IL15 CDK9 MRTFA CTAG1A SOCS2 CCR9 BLNK HLA-B IL7R KDR B3GAT1 BMF MAGEA1 KAT2A CD160 CD200 TAL2 OAT MAML1 BCAR1 LATS2 AXIN2 KDM1A CBFA2T3 ATG5 NFKBIA DUSP5 DLL1 MYCL IL2RG ITGAX TNFSF13B KMT2A UGT1A1 MAFB LAIR1 ENTPD1 ICOS IRAK1 H2AC18 PPARG CCND3 APEX1 IGLL5 RASSF6 CYP3A5 CCND2 LILRB1 IGFBP7 E2F5 LCP2 SHMT2 ORMDL3 IL9 ATF5 PYGL CXCR2 NUP214 KLRK1 USP1 PSMB5 NUP98 STAT3 NMD3 NKX2-1 FN1 CD3E CISH USP44 CDKN2C MTRR CYP2C9 SCARB2 NBN U2AF1 TNFRSF4 FKBP5 TFPT TAF3 PDCD1LG2 LIG4 ZNF618 EEF1A1 IL2 IRF3 CYP2D6 ITGAL TET3 HEY1 SRSF3 STAT5B TYR NT5C2 B2M HOXA9 CD81 MCAM DUX4 RANBP17 NKX3-1 PDGFRA ZRSR2 ITGAM FOS SPI1 VEGFA SKP2 MYBL2 THPO PSMA7 LIN28B RAC2 CD300A KLRD1 CASP2 HDAC1 ABCC3 IGLL1 CTCFL GZMM CD46 CAV1 SLAMF6 LGALS9 PTPRJ IFNA2 MYCBP2 AURKB MUC16 CD1E PTK2B ICOSLG CD59 KIR2DL4 PAX5 CASP8 HLA-E CXCL1 CDH1 EIF4A2 H4C3 RTL10 CBR3 AKT1S1 XPO5 RARA KIR2DL3 IKZF1 ERVW-1 LOX DDX41 WNT1 FOXO4 WIF1 SPEN CIITA BCL10 BANF1 TCL1B TTN H4C9 IRS4 RAD51 HK2 ZMYM2 ARID1A IDH2 BRDT CYP19A1 SH3GL1 CD24 TNFRSF10B HEYL AOC3 SPHK2 PRMT1 ULBP3 BCR HSPA4 FIGNL1 ZNF521 KDM6A CUX1 IL4R MLST8 P2RY8 UGT1A8 SNAI1 H4C2 ALK NQO1 PTPRC YES1 TNFRSF17 UCHL1 CNOT3 TP53INP1 IGFBP3 BATF3 KAT7 TLR9 SEPTIN6 HDAC11 TYMS H3-3B MLLT6 SPN CST8 CYP2C19 HOXA5 MED12 ADAM10 SIRT4 TAX1BP1 EPHA2 TLR2 MSI2 MCF2 APP EIF4EBP1 PNP CD72 STAT2 DLL3 NANOG TLX3 RHD U2AF1L4 ALCAM GNLY PLCG1 KMT2C RNF212B HAVCR2 CDC25A MS4A1 PHGDH CDKN1C NFKBIB TNFSF9 DAXX SFRP1 MDM4 KLRB1 CDC42 TBX21 FADD TBL1XR1 PACSIN2 DUSP3 THBD CTBP1 EPHA7 TSLP SYK H4C16 TCHP APOBEC3G HMOX1 KDM5A CASP1 RHOH FOXO3 LGALS4 CASD1 BLK EIF2AK4 NCOA2 SELP CCL25 PECAM1 MTHFD1 TRAF1 DTX1 H4C8 SRSF1 ALB MEF2C PBX1 RAG2 NLRP3 CCR4 FCGRT HLA-DQB1 ARG1 CD3G NCR3 H4C14 SLC7A11 HTRA2 TAC1 MICB CD36 GAPDH PMAIP1 WAS H2BC21 SIRT2 MAP3K7 BST2 HLX BIRC7 CDH5 APAF1 HNRNPUL1 CXCR5 CCNB1 TIGIT AXIN1 AFF3 REL CCR5 CARTPT FCGR2A FPGS ITGB1 ASXL1 MYH11 CADM1 SIN3A ZNF384 BMP4 XPO1 ADCY10 NFKBIE KLK3 KLRC1 ELN CXCL13 HCK CNTN2 BRD3 RPL10 KAT5 DGCR8 CD74 ACTG1

Column: 277_2024_6181_MOESM8_ESM.xlsx-venn_result1695200434710598290-elements_2
Genes (125): GNB1 DRD2 VAMP3 TFF1 STIM1 DACH1 FBXL20 TUFT1 ZMYND8 PPIC ELK1 CAMK4 PDK1 TBX2 CDX2 RPS6KA4 IKBKE PRKACG PAK2 PAX8 GAB1 FUT6 RBPJL RPS6KA5 OPRD1 FGF1 NLK TFAP2A PDK2 PRAF2 MAPK15 FLI1 RAB21 WNT2B MARK3 MELK ZNF217 SMO MTA2 CAMK2D SGK2 GATA6 LASP1 PTBP1 FOXP2 IFNAR2 HIPK2 MAPK10 CAMK2B SGK3 PIM1 ISG20 UBTF PHOX2A SLC27A4 PRKACB MAP3K10 MAPK9 EFNA3 TSSK4 ELF3 LMNB2 TFAP2C GATA4 BCOR PAK1 PRKACA FZD4 HNRNPA2B1 TTF2 TCF21 MAPKAPK2 GSK3A CSNK1G1 FGFR4 TNK2 AHR FSCN1 ITGB8 NOB1 MAPK4 SOX12 ACVR1B PHF8 KLF6 CDCA5 TRIM28 RSKR DYRK3 MAPK11 PPFIA1 BACH1 FOXA2 DNAJC2 CAMK2A CKAP2L CAMK2G SMC4 HMGN5 BMPR1B XRN2 SLC9A3 KLF1 PPARD PPARA POU2F1 ETV4 CLOCK ELF5 NFYA SMAD6 ESR2 HDAC3 TNFSF14 WNT7B LRRC8E PRKD1 NR1H2 NFYB PADI2 CSNK2A1 SUCNR1 DDX5 RPS6KA6 COL4A1
